Paper: PMC13576659
Gene lists read by software from the paper's tables and supplementary files (Rummagene). Names were converted to human gene symbols, whatever the organism studied; row order is not kept.

Column: mmc1.pdf-233-CCNE1; mmc6.pdf-239-CCNE1
Genes (14): CDCA7L, ATRIP, EZH2, CDCA7, WDR76, CDC6, IFIT2, ANKRD10, CCNE2, RRM2, CENPU, BRCA1, WDR90, UNG

Column: mmc1.pdf-233-CCNF; mmc6.pdf-239-CCNF
Genes (13): CDC27, CENPA, CDCA8, CCNB2, SMAD3, CCNA2, MKI67, CCNB1, CDK1, AURKA, CDC20, KIF14, MND1
